Gene lists read by software from the paper's tables and supplementary files (Rummagene). Names were converted to human gene symbols, whatever the organism studied; row order is not kept.

Genes (26): ACKR4, ADNP, ANKHD1, ARHGAP35, CEBPZ, DET1, FZD4, GJA1, GJC1, HIPK2, HIPK3, KLHL25, LRRC8A, MARCHF7, NFE2L2, NR3C1, PLXNB2, PROX1, RBBP6, SP3, TAB2, TMEM168, TRIM13, WDR89, ZBTB6, ZNF281
Column: zr-44-1064-S1.pdf-17-Marker

Genes (28): BMP10, BMP2, BTBD3, CASR, CDKN2AIP, CHRNA6, DMRTA1, FRMD7, GARRE1, GRIN2A, KCNJ1, KCNJ2, KCNJ6, KERA, KLHL28, MAPK6, MB21D2, MED13L, MYPN, PLAGL2, RNF146, SETBP1, STON2, ZC3H12C, ZNF318, ZNF691, ZNF768, ZNFX1
Column: zr-44-1064-S1.pdf-18-1_EDG1

Genes (24): EHBP1, ENPP4, FAM135A, FZD6, GGPS1, GPRC5C, GRM5, HAS2, HAS3, KL, MED13, MET, MRPL16, NEDD9, NPAS4, NR4A2, PAPPA, POLR1B, PPARGC1A, SCN8A, SMG8, STOX2, SYT11, TRIP12
Column: zr-44-1064-S1.pdf-19-COG8

Genes (7): HDX, KLHL15, KLHL23, PCDH9, TRPS1, ZKSCAN8, ZNF652
Column: zr-44-1064-S1.pdf-20-VCPIP1

Paper: PMC10802097
